Gene lists read by software from the paper's tables and supplementary files (Rummagene). Names were converted to human gene symbols, whatever the organism studied; row order is not kept.

Genes (5): IGF2BP2, FTO, ALKBH5, METTL3, YTHDF1
Column: 13578_2021_Article_661.nxml--m6A-associated_factors
Caption: activities, many studies conducted to explore the m6A-autophagy interaction in various human diseases (Table **1**)  m6A and autophagy associated factors involved in m6A-autophagy interaction and their potential mechanisms in human diseasesFTOMETTL14/ALKBH5METTL3/ ALKBH5ALKBH5YTHDF1IGF2BP2METTL3

Paper: PMC8314498
